Paper: PMC3287845
Source: Rummagene, which extracts columns of genes from supplementary tables. Genes are given as human symbols even where the study used another organism, and not in the table's order.

Column: 1753-6561-5-S9-S120.nxml--Gene
Caption: Because of the availability of the underlying genetic model of simulation for GAW**1**  Power of identifying nine genes with simulated genetic associationARNTELAVL4FLT1FLT4HIF1AHIF3AKDRVEGFAVEGFC
Genes (9): ARNT, HIF1A, FLT4, KDR, VEGFA, FLT1, HIF3A, VEGFC, ELAVL4
